Paper: PMC9745484 (part 23 of 24)
Source: Rummagene, which extracts columns of genes from supplementary tables. Genes are given as human symbols even where the study used another organism, and not in the table's order.

Column: JCSM-13-3106-s001.xlsx-Sheet1-cluster_16
Caption: and DLK1 and inhibitors of cell cycle (CDKN1C) implicating a satellite‐like cell population (Table **S2**)  Table S2. Enrichment of snSeq clusters  Click here for additional data file
Genes (1278): ABCA1, ABCA10, ABCA5, ABCA9, ABCC4, ABCG1, ABHD17B, ABI3BP, ABTB3, ACACB, ACER3, ACOT11, ACOT7, ACSBG2, ACSS3, ACTA1, ACTC1, ACTN2, ACTR1B, ACVR2A, ACYP2, ADAM12, ADAM23, ADAMTS1, ADAMTS17, ADAMTS19, ADAMTSL1, ADAMTSL3, ADAR, ADARB1, ADCY1, ADGRA1, ADGRA2, ADGRA3, ADGRL2, ADGRL3, ADK, AFAP1, AFAP1L1, AFAP1L2, AFDN, AFF1, AGAP3, AGBL3, AGPAT4, AGPAT5, AGTPBP1, AHI1, AIG1, AK4, AK9, AKAP1, AKAP9, AKNA, AKR1C1, AKT2, ALDH1L2, ALG1L2, ALPK1, ALPK2, ALPK3, AMMECR1, AMN1, ANGPTL1, ANK2, ANKDD1A, ANKH, ANKRD10, ANKRD36, ANKRD36B, ANKRD36C, ANKRD44, ANKS1A, ANKS6, ANO10, ANO4, ANO5, APBB2, APLP2, APP, APPL1, AR, ARHGAP15, ARHGAP18, ARHGAP21, ARHGAP24, ARHGAP26, ARHGAP29, ARHGAP33, ARHGAP39, ARHGAP44, ARHGAP6, ARHGAP9, ARHGEF11, ARHGEF2, ARHGEF3, ARHGEF6, ARHGEF7, ARID1B, ARID3B, ARID5B, ARL13B, ARL4A, ARMC8, ARMC9, ARNT2, ARPP21, ART3, ASAP1, ASAP2, ATAD2, ATF5, ATL2, ATN1, ATP1A1, ATP1A2, ATP2A1, ATP2B1, ATP6V0A1, ATP8A1, ATP8B2, ATXN1, B4GALNT3, BAHCC1, BAIAP2L1, BBS7, BBS9, BBX, BCAM, BCAR3, BCCIP, BCL2L13, BCL2L14, BCL6, BCL7A, BCR, BDH2, BEST3, BEX3, BICDL1, BID, BIN1, BLCAP, BMPER, BNIP3, BOC, BPNT2, BSCL2, BTBD8, C10orf71, C10orf90, C1QTNF3, C1QTNF7, C1orf54, C21orf58, C2CD5, C9orf72, CA10, CACNA1B, CACNA1D, CACNA2D4, CACNB2, CACNB4, CADM2, CADPS2, CALCRL, CAMSAP2, CAMTA1, CAP2, CAPN3, CAPN6, CASP9, CASS4, CASZ1, CBLB, CC2D2A, CCDC112, CCDC134, CCDC136, CCDC141, CCDC171, CCDC60, CCDC7, CCDC80, CCDC90B, CCDC93, CCNG1, CCNG2, CCNY, CCSER1, CCSER2, CD109, CD276, CD36, CD46, CD47, CD59, CD82, CDC14B, CDC25B, CDC42EP3, CDH12, CDH13, CDH15, CDK13, CDK6, CDKL5, CDKN1C, CDR2, CDYL, CEACAM1, CEACAM19, CECR2, CELA2B, CELF2, CEP112, CEP126, CEP135, CEP76, CFAP96, CFH, CFI, CFL1, CFL2, CHD3, CHD7, CHN1, CHRNA1, CHRNA7, CHRNB1, CHRND, CHRNG, CHST11, CHTF18, CKB, CLCN4, CLCN5, CLEC2D, CLIP1, CLMP, CLSTN1, CMTR2, CMYA5, CNKSR3, CNN2, CNOT6L, CNTN6, CNTRL, COA4, COBL, COCH, COG2, COL10A1, COL16A1, COL1A1, COL3A1, COL4A1, COL4A4, COL8A1, COLGALT2, COQ8A, CORO2B, CORO7, CPAP, CPEB4, CPXM1, CRACD, CRACR2B, CRADD, CREBL2, CRIP2, CRPPA, CRYBG3, CSMD3, CTDSPL, CTIF, CTTNBP2NL, CUX1, CXXC5, CYB5D2, CYB5R1, CYP1B1, CYP7B1, CYRIA, CYRIB, CYTH1, CYTH3, CYYR1, DAAM2, DAB1, DAB2, DAG1, DAPK1, DBN1, DCBLD1, DCHS2, DCLK1, DCN, DDI2, DENND1B, DENND5A, DEPTOR, DGKD, DGKI, DHRS3, DIPK2A, DISC1, DKK2, DLG2, DLG5, DLK1, DLL1, DMD, DMPK, DMXL2, DNAH17, DNAJC1, DNAJC5, DNAJC9, DNM1, DNM3, DNMT1, DOCK4, DOCK8, DOCK9, DOK7, DOP1A, DOP1B, DPH6, DPP10, DPP6, DPYSL3, DPYSL5, DSCAML1, DST, DTD1, DTNA, DTNB, DUOX1, DUSP4, DYNC2H1, DYNLT2B, DYSF, E2F5, EBP, ECPAS, EEF2K, EEIG2, EFHD2, EFNA5, EFR3B, EIF4E2, ELF1, ELMO1, ELN, ELOVL6, EMC10, EMC9, EML1, EML4, EML6, EMP1, ENAH, ENC1, ENO2, ENO3, EPB41L2, EPHB1, EPN2, EPS8, ERBB3, ERBB4, ESRRG, ESYT2, ESYT3, ETV1, EVA1C, EXT1, EYA4, EZR, FADS1, FADS2, FAM107B, FAM110B, FAM117A, FAM133B, FAM13A, FAM171B, FAM174A, FAM184A, FAM219A, FAM222A, FARP1, FASTKD1, FAT3, FBLN1, FBN1, FBP2, FBXL14, FBXL17, FBXL19, FBXO10, FERMT2, FEZ1, FGD4, FGF13, FGF2, FGF7, FGFR1, FGFR4, FHL1, FIGN, FILIP1, FITM1, FKBP10, FLII, FLNA, FLNC, FLRT1, FMN1, FMNL3, FN1, FNBP1, FNDC3B, FNDC5, FNIP2, FOS, FOXN2, FOXO1, FOXO3, FRAS1, FRMD3, FRMD4B, FRMPD1, FSD2, FSTL1, FTL, FXYD6, FZD3, GABBR1, GALNT14, GALNT2, GALNT7, GAS7, GATAD2A, GATM, GCNT1, GDI1, GEN1, GHR, GIT2, GJB7, GLCCI1, GLIPR2, GLRX, GLS, GNAS, GOLGA8A, GOLGA8B, GPM6B, GPR137C, GPR161, GREB1, GREB1L, GRIK2, GRK5, GSE1, GSTP1, GUCY1A2, GYS1, HAAO, HACE1, HDAC9, HDX, HECTD4, HECW2, HERC1, HES4, HES6, HFM1, HHIP, HIP1, HIPK3, HIPK4, HIVEP2, HLCS, HLTF, HMGCS1, HNRNPL, HOOK2, HOXC4, HOXC6, HOXD3, HPS5, HR, HS3ST3A1, HS6ST2, HSP90AA1, HSPG2, HUNK, ID4, IDH2, IER2, IFFO1, IFT81, IGF1, IGF2BP1, IGF2R, IGSF1, IL1RAPL2, IL6ST, ILK, IMPA2, IMPG2, INKA2, INPP4B, INPPL1, INTU, ITGA11, ITGA7, ITGA9, ITGAV, ITGB6, ITIH5, ITPR2, ITPRID2, ITSN1, JAG2, JAM3, JARID2, JAZF1, JPH1, JPH2, JUN, JUND, KANK1, KANK4, KANTR, KAT2B, KATNAL1, KATNAL2, KATNBL1, KAZN, KCND3, KCNH2, KCNIP4, KCNMB2, KCNN3, KCNT2, KCTD1, KCTD16, KDM1A, KDM5B, KIAA0825, KIAA1217, KIAA1671, KIAA1958, KIDINS220, KIF13A, KIF13B, KIF19, KIF24, KIF3A, KIFAP3, KIFC3, KIRREL3, KLF12, KLF6, KLF7, KLHL13, KLHL41, KLHL7, KREMEN1, KREMEN2, KRT40, KY, LAMA5, LARGE1, LBR, LDHA, LDLR, LDLRAD3, LDLRAD4, LGR5, LIMCH1, LIPI, LMBR1L, LMBRD1, LMF1, LMNA, LMNB1, LMO7, LMOD3, LOC105379199, LOXL2, LPAR4, LPIN2, LRBA, LRCH2, LRFN5, LRP11, LRP5, LRRC17, LRRFIP1, LRRN1, LTBP4, LZTS2, MACF1, MACO1, MACROD1, MAGI1, MAGI2, MAGI3, MAML3, MAMSTR, MAN1A2, MAN1C1, MAN2A1, MANBA, MAP1LC3A, MAP2K6, MAP3K14, MAP3K5, MAP9, MAPK10, MARCHF1, MARCKSL1, MARK1, MARS1, MAST4, MB21D2, MBOAT2, MCU, MDK, MEF2C, MEF2D, MEGF10, METTL6, MGAT5, MICAL1, MIDEAS, MIF, MLLT11, MNAT1, MNS1, MORC3, MORC4, MPC1, MPP7, MPRIP, MPZL1, MRAS, MRLN, MROH1, MROH7, MROH9, MRPS25, MRPS6, MSMO1, MSRA, MSRB3, MTBP, MTERF2, MTHFD1L, MTMR1, MTMR6, MTSS1, MTSS2, MUSK, MYEF2, MYH9, MYL11, MYL9, MYLK4, MYMX, MYO10, MYO16, MYO18B, MYO5C, MYOD1, MYOG, MYOM3, MYOZ2, MYPN, MYRIP, N4BP2L1, NAA11, NAAA, NAB1, NACA, NAGLU, NAV1, NBEA, NBPF1, NCK2, NCKAP5L, NCOA1, NCOA7, NDEL1, NDUFB9, NEB, NECTIN3, NELL1, NES, NETO2, NEURL1, NFATC3, NFIC, NHSL1, NLGN1, NLGN4Y, NME9, NOPCHAP1, NOTCH2, NPAS2, NPAS3, NPEPPS, NR3C2, NR4A1, NRBP2, NRCAM, NREP, NSD3, NT5DC3, NTN1, NTRK3, NUCB2, NUDT3, NXPE3, NXPH1, NXPH2, OCIAD1, OGDH, OGFRL1, OLFM2, OLFML2A, OLFML2B, OPCML, OSBP2, OSBPL6, OSBPL8, OTOF, OTUB1, OXCT1, P2RX6, P4HA1, P4HA3, PAAF1, PABPC1L, PACS1, PACS2, PALM2AKAP2, PALMD, PANK1, PANK2, PARD3, PARD6G, PARM1, PARP16, PARP8, PATJ, PAWR, PC, PCDH15, PCOLCE, PCSK5, PCSK7, PDCD4, PDE1A, PDE4B, PDE6B, PDE7B, PDE9A, PDIA5, PDK3, PDLIM3, PDLIM5, PDZD2, PDZRN4, PEAK1, PEDS1, PEG10, PER3, PEX3, PFKFB4, PGAP1, PGBD5, PGCKA1, PGK1, PGM5, PHACTR2, PHC2, PHF21B, PHF8, PHIP, PHTF2, PHYHD1, PIGU, PINX1, PKHD1, PKIA, PKM, PLBD2, PLCL1, PLCL2, PLD3, PLD5, PLEKHA4, PLEKHA6, PLPP3, PLS3, PLXNA1, PLXNA2, PNN, POFUT2, POPDC1, POPDC3, POR, POSTN, PPARGC1A, PPARGC1B, PPFIA4, PPFIBP1, PPM1F, PPM1H, PPM1L, PPP1CA, PPP1R12B, PPP1R13B, PPP1R14B, PPP1R21, PPP3CA, PPP4R4, PRAG1, PRDM2, PRDX6, PREP, PREX2, PRICKLE1, PRICKLE2, PRKAA2, PRKCI, PRKD1, PRKG1, PRKX, PRLR, PROX1, PRPSAP1, PRR16, PRRT2, PRRX1, PRUNE2, PSEN2, PSIP1, PSME1, PTGFR, PTK7, PTMS, PTPN14, PTPRD, PTPRF, PTPRG, PTPRS, PUDP, PURB, PURG, PVR, PXDNL, PXK, PXN, QKI, QTMAN, RAB30, RAB3IP, RAB9A, RABGAP1L, RAD51B, RALGPS1, RALGPS2, RANBP17, RAPGEF4, RAPGEF6, RASA2, RASAL2, RASGEF1C, RASSF3, RASSF4, RASSF8, RBFOX2, RBL1, RBM24, RBMS1, RBMS2, RBMS3, RBP2, RBPJ, RBPMS, RCL1, RELL1, RETREG1, RFTN2, RGMA, RGMB, RGR, RGS17, RHOBTB3, RHOJ, RIF1, RINL, RIOX2, RIPOR2, RMND5B, RNF114, RNF144A, RNF24, RNLS, RORA, RPS10, RPS15, RPS6KA2, RPS6KA6, RPS6KB1, RRAS2, RRBP1, RREB1, RSPO3, RTKN, RTN3, RUBCNL, RUNX1T1, RUSC2, RXRG, RYR1, RYR2, RYR3, SACS, SAMD11, SAMD4A, SAMD5, SANBR, SASH1, SAT1, SBF2, SCAI, SCD5, SCN3B, SCRIB, SDC2, SDK1, SDK2, SEC31B, SELENOW, SEMA3C, SEMA3D, SEMA6A, SEMA6B, SENP2, SENP7, SEPTIN4, SEPTIN6, SEPTIN7, SEPTIN9, SERINC2, SERPINB9, SERPINE2, SERPINF1, SESN1, SESN3, SETD3, SETD7, SFMBT2, SFRP4, SFTPD, SGCA, SGCB, SGCD, SGCG, SH3KBP1, SH3RF1, SHD, SHF, SHISA6, SHISA9, SHOC1, SHTN1, SIK2, SIPA1L2, SIRT2, SIX1, SIX4, SKAP2, SKP2, SLC10A7, SLC12A6, SLC16A7, SLC17A5, SLC1A3, SLC22A17, SLC24A2, SLC24A3, SLC25A21, SLC25A27, SLC29A1, SLC2A13, SLC38A6, SLC3A1, SLC3A2, SLC41A2, SLC4A4, SLC4A7, SLC60A2, SLC75A1, SLC7A11, SLC8A3, SLC9A6, SLF2, SLIT2, SMAD1, SMARCA1, SMARCA2, SMC4, SMC6, SMOC1, SMOC2, SMYD1, SNAP25, SNCA, SNTB1, SNTB2, SORCS1, SOX13, SOX6, SOX8, SPAG16, SPARCL1, SPART, SPATA12, SPATA9, SPATS2L, SPG21, SPINK5, SPMIP2, SPON1, SPOPL, SPPL2B, SPRY4, SPTBN1, SQLE, SQSTM1, SRL, SSBP2, SSBP3, SSH2, SSR2, SSX2IP, ST3GAL2, ST3GAL5, ST6GAL2, ST6GALNAC5, ST7, ST8SIA5, STAC3, STARD13, STIM2, STK17B, STK26, STK32B, STK33, STMN1, STOX2, STRBP, STRN3, STS, STX16, STXBP5, STYXL2, SULF1, SULF2, SUMF1, SUN2, SVEP1, SVIL, SWAP70, SYCP2L, SYN2, SYN3, SYNDIG1, SYNE3, SYNGAP1, SYNJ1, SYNPO2, SYT17, SYT9, SYTL3, TACC2, TAFA2, TAFA5, TAGLN3, TANC1, TANC2, TARS3, TBC1D14, TBC1D16, TBC1D32, TBC1D9, TBL1X, TCEA3, TCF12, TCF7L1, TEAD4, TECPR1, TET3, TGFB2, TGFBR2, TGIF1, THBS2, THSD4, TIAM1, TIMP2, TIMP3, TLE4, TLN2, TM2D3, TMCC1, TMCC2, TMCC3, TMED3, TMED8, TMEFF1, TMEM123, TMEM131L, TMEM132D, TMEM164, TMEM220, TMEM233, TMEM25, TMEM38A, TMEM44, TMEM45A, TMEM51, TMEM62, TMEM67, TMPRSS11A, TMPRSS11D, TMSB10, TMSB4X, TNFSF13B, TNIK, TNNT2, TNNT3, TNRC18, TNS1, TNS3, TOP6BL, TOX, TP53INP1, TPCN1, TPD52, TPM2, TPM3, TPST2, TRAF5, TRAF6, TRAK1, TRAPPC2, TRERF1, TRIB2, TRIM2, TRIM45, TRIM55, TRIM72, TRIM8, TRIO, TRIOBP, TRIQK, TRMT5, TRPC1, TSBP1, TSC22D1, TSHR, TSPAN13, TSPAN3, TSPAN33, TSPAN5, TSPAN9, TSPYL2, TTC17, TTC3, TTC39B, TTC39C, TTL, TTLL7, TTN, TTYH2, TUBA1A, TUBB, TULP4, TUSC3, TVP23A, TWIST2, UBAC2, UBAP1L, UBAP2, UBE2E3, UBE2G2, UCKL1, UGT2B7, ULK3, ULK4, UNC13C, UNC45B, UNC5B, UPF3A, USO1, USP12, USP13, USP47, USP53, USP54, USP9Y, UTRN, UVRAG, VANGL2, VARS2, VAV2, VCL, VDAC3, VEGFA, VEPH1, VEZT, VGLL2, VGLL4, VLDLR, VPS39, VSTM4, WASF1, WDFY2, WIPF1, WNK2, WNK3, WNT5B, WRNIP1, WSCD1, WWOX, XKR6, XYLT1, YAP1, YES1, YPEL1, YWHAH, ZBTB18, ZBTB20, ZBTB46, ZBTB5, ZCCHC14, ZDHHC15, ZDHHC2, ZEB2, ZFAND6, ZFP90, ZFPM2, ZFR, ZMIZ1, ZMYND8, ZNF106, ZNF160, ZNF30, ZNF337, ZNF385D, ZNF532, ZNF540, ZNF556, ZNF565, ZNF664, ZNF69, ZNF730, ZNRF1, ZSWIM6

Column: JCSM-13-3106-s001.xlsx-Sheet1-name_16
Caption: and DLK1 and inhibitors of cell cycle (CDKN1C) implicating a satellite‐like cell population (Table **S2**)  Table S2. Enrichment of snSeq clusters  Click here for additional data file
Genes (1279): ABCA1, ABCA10, ABCA5, ABCA9, ABCC4, ABCG1, ABHD17B, ABI3BP, ABTB3, ACACB, ACER3, ACOT11, ACOT7, ACSBG2, ACSS3, ACTA1, ACTC1, ACTN2, ACTR1B, ACVR2A, ACYP2, ADAM12, ADAM23, ADAMTS1, ADAMTS17, ADAMTS19, ADAMTSL1, ADAMTSL3, ADAR, ADARB1, ADCY1, ADGRA1, ADGRA2, ADGRA3, ADGRL2, ADGRL3, ADK, AFAP1, AFAP1L1, AFAP1L2, AFDN, AFF1, AGAP3, AGBL3, AGPAT4, AGPAT5, AGTPBP1, AHI1, AIG1, AK4, AK9, AKAP1, AKAP9, AKNA, AKR1C1, AKT2, ALDH1L2, ALG1L2, ALPK1, ALPK2, ALPK3, AMMECR1, AMN1, ANGPTL1, ANK2, ANKDD1A, ANKH, ANKRD10, ANKRD36, ANKRD36B, ANKRD36C, ANKRD44, ANKS1A, ANKS6, ANO10, ANO4, ANO5, APBB2, APLP2, APP, APPL1, AR, ARHGAP15, ARHGAP18, ARHGAP21, ARHGAP24, ARHGAP26, ARHGAP29, ARHGAP33, ARHGAP39, ARHGAP44, ARHGAP6, ARHGAP9, ARHGEF11, ARHGEF2, ARHGEF3, ARHGEF6, ARHGEF7, ARID1B, ARID3B, ARID5B, ARL13B, ARL4A, ARMC8, ARMC9, ARNT2, ARPP21, ART3, ASAP1, ASAP2, ATAD2, ATF5, ATL2, ATN1, ATP1A1, ATP1A2, ATP2A1, ATP2B1, ATP6V0A1, ATP8A1, ATP8B2, ATXN1, B4GALNT3, BAHCC1, BAIAP2L1, BBS7, BBS9, BBX, BCAM, BCAR3, BCCIP, BCL2L13, BCL2L14, BCL6, BCL7A, BCR, BDH2, BEST3, BEX3, BHLHE40, BICDL1, BID, BIN1, BLCAP, BMPER, BNIP3, BOC, BPNT2, BSCL2, BTBD8, C10orf71, C10orf90, C1QTNF3, C1QTNF7, C1orf54, C21orf58, C2CD5, C9orf72, CA10, CACNA1B, CACNA1D, CACNA2D4, CACNB2, CACNB4, CADM2, CADPS2, CALCRL, CAMSAP2, CAMTA1, CAP2, CAPN3, CAPN6, CASP9, CASS4, CASZ1, CBLB, CC2D2A, CCDC112, CCDC134, CCDC136, CCDC141, CCDC171, CCDC60, CCDC7, CCDC80, CCDC90B, CCDC93, CCNG1, CCNG2, CCNY, CCSER1, CCSER2, CD109, CD276, CD36, CD46, CD47, CD59, CD82, CDC14B, CDC25B, CDC42EP3, CDH12, CDH13, CDH15, CDK13, CDK6, CDKL5, CDKN1C, CDR2, CDYL, CEACAM1, CEACAM19, CECR2, CELA2B, CELF2, CEP112, CEP126, CEP135, CEP76, CFAP96, CFH, CFI, CFL1, CFL2, CHD3, CHD7, CHN1, CHRNA1, CHRNA7, CHRNB1, CHRND, CHRNG, CHST11, CHTF18, CKB, CLCN4, CLCN5, CLEC2D, CLIP1, CLMP, CLSTN1, CMTR2, CMYA5, CNKSR3, CNN2, CNOT6L, CNTN6, CNTRL, COA4, COBL, COCH, COG2, COL10A1, COL16A1, COL1A1, COL3A1, COL4A1, COL4A4, COL8A1, COLGALT2, COQ8A, CORO2B, CORO7, CPAP, CPEB4, CPXM1, CRACD, CRACR2B, CRADD, CREBL2, CRIP2, CRPPA, CRYBG3, CSMD3, CTDSPL, CTIF, CTTNBP2NL, CUX1, CXXC5, CYB5D2, CYB5R1, CYP1B1, CYP7B1, CYRIA, CYRIB, CYTH1, CYTH3, CYYR1, DAAM2, DAB1, DAB2, DAG1, DAPK1, DBN1, DCBLD1, DCHS2, DCLK1, DCN, DDI2, DENND1B, DENND5A, DEPTOR, DGKD, DGKI, DHRS3, DIPK2A, DISC1, DKK2, DLG2, DLG5, DLK1, DLL1, DMD, DMPK, DMXL2, DNAH17, DNAJC1, DNAJC5, DNAJC9, DNM1, DNM3, DNMT1, DOCK4, DOCK8, DOCK9, DOK7, DOP1A, DOP1B, DPH6, DPP10, DPP6, DPYSL3, DPYSL5, DSCAML1, DST, DTD1, DTNA, DTNB, DUOX1, DUSP4, DYNC2H1, DYNLT2B, DYSF, E2F5, EBP, ECPAS, EEF2K, EEIG2, EFHD2, EFNA5, EFR3B, EIF4E2, ELF1, ELMO1, ELN, ELOVL6, EMC10, EMC9, EML1, EML4, EML6, EMP1, ENAH, ENC1, ENO2, ENO3, EPB41L2, EPHB1, EPN2, EPS8, ERBB3, ERBB4, ESRRG, ESYT2, ESYT3, ETV1, EVA1C, EXT1, EYA4, EZR, FADS1, FADS2, FAM107B, FAM110B, FAM117A, FAM133B, FAM13A, FAM171B, FAM174A, FAM184A, FAM219A, FAM222A, FARP1, FASTKD1, FAT3, FBLN1, FBN1, FBP2, FBXL14, FBXL17, FBXL19, FBXO10, FERMT2, FEZ1, FGD4, FGF13, FGF2, FGF7, FGFR1, FGFR4, FHL1, FIGN, FILIP1, FITM1, FKBP10, FLII, FLNA, FLNC, FLRT1, FMN1, FMNL3, FN1, FNBP1, FNDC3B, FNDC5, FNIP2, FOS, FOXN2, FOXO1, FOXO3, FRAS1, FRMD3, FRMD4B, FRMPD1, FSD2, FSTL1, FTL, FXYD6, FZD3, GABBR1, GALNT14, GALNT2, GALNT7, GAS7, GATAD2A, GATM, GCNT1, GDI1, GEN1, GHR, GIT2, GJB7, GLCCI1, GLIPR2, GLRX, GLS, GNAS, GOLGA8A, GOLGA8B, GPM6B, GPR137C, GPR161, GREB1, GREB1L, GRIK2, GRK5, GSE1, GSTP1, GUCY1A2, GYS1, HAAO, HACE1, HDAC9, HDX, HECTD4, HECW2, HERC1, HES4, HES6, HFM1, HHIP, HIP1, HIPK3, HIPK4, HIVEP2, HLCS, HLTF, HMGCS1, HNRNPL, HOOK2, HOXC4, HOXC6, HOXD3, HPS5, HR, HS3ST3A1, HS6ST2, HSP90AA1, HSPG2, HUNK, ID4, IDH2, IER2, IFFO1, IFT81, IGF1, IGF2BP1, IGF2R, IGSF1, IL1RAPL2, IL6ST, ILK, IMPA2, IMPG2, INKA2, INPP4B, INPPL1, INTU, ITGA11, ITGA7, ITGA9, ITGAV, ITGB6, ITIH5, ITPR2, ITPRID2, ITSN1, JAG2, JAM3, JARID2, JAZF1, JPH1, JPH2, JUN, JUND, KANK1, KANK4, KANTR, KAT2B, KATNAL1, KATNAL2, KATNBL1, KAZN, KCND3, KCNH2, KCNIP4, KCNMB2, KCNN3, KCNT2, KCTD1, KCTD16, KDM1A, KDM5B, KIAA0825, KIAA1217, KIAA1671, KIAA1958, KIDINS220, KIF13A, KIF13B, KIF19, KIF24, KIF3A, KIFAP3, KIFC3, KIRREL3, KLF12, KLF6, KLF7, KLHL13, KLHL41, KLHL7, KREMEN1, KREMEN2, KRT40, KY, LAMA5, LARGE1, LBR, LDHA, LDLR, LDLRAD3, LDLRAD4, LGR5, LIMCH1, LIPI, LMBR1L, LMBRD1, LMF1, LMNA, LMNB1, LMO7, LMOD3, LOXL2, LPAR4, LPIN2, LRBA, LRCH2, LRFN5, LRP11, LRP5, LRRC17, LRRFIP1, LRRN1, LTBP4, LZTS2, MACF1, MACO1, MACROD1, MAGI1, MAGI2, MAGI3, MAML3, MAMSTR, MAN1A2, MAN1C1, MAN2A1, MANBA, MAP1LC3A, MAP2K6, MAP3K14, MAP3K5, MAP9, MAPK10, MARCHF1, MARCKSL1, MARK1, MAST4, MB21D2, MBOAT2, MCU, MDK, MEF2C, MEF2D, MEGF10, METTL6, MGAT5, MICAL1, MIDEAS, MIF, MLLT11, MNAT1, MNS1, MORC3, MORC4, MPC1, MPP7, MPRIP, MPZL1, MRAS, MRLN, MROH1, MROH7, MROH9, MRPS25, MRPS6, MSMO1, MSRA, MSRB3, MTBP, MTERF2, MTHFD1L, MTMR1, MTMR6, MTSS1, MTSS2, MUSK, MYEF2, MYH9, MYL11, MYL9, MYLK4, MYMX, MYO10, MYO16, MYO18B, MYO5C, MYOD1, MYOG, MYOM3, MYOZ2, MYPN, MYRIP, N4BP2L1, NAA11, NAAA, NAB1, NACA, NAGLU, NAV1, NBEA, NBPF1, NCK2, NCKAP5L, NCOA1, NCOA7, NDEL1, NDUFB9, NEB, NECTIN3, NELL1, NES, NETO2, NEURL1, NFATC3, NFIC, NHSL1, NLGN1, NLGN4Y, NME9, NOPCHAP1, NOTCH2, NPAS2, NPAS3, NPEPL1, NPEPPS, NR3C2, NR4A1, NRBP2, NRCAM, NREP, NSD3, NT5DC3, NTN1, NTRK3, NUCB2, NUDT3, NXPE3, NXPH1, NXPH2, OCIAD1, OGDH, OGFRL1, OLFM2, OLFML2A, OLFML2B, OPCML, OSBP2, OSBPL6, OSBPL8, OTOF, OTUB1, OXCT1, P2RX6, P4HA1, P4HA3, PAAF1, PABPC1L, PACS1, PACS2, PALM2AKAP2, PALMD, PANK1, PANK2, PARD3, PARD6G, PARM1, PARP16, PARP8, PATJ, PAWR, PC, PCDH15, PCOLCE, PCSK5, PCSK7, PDCD4, PDE1A, PDE4B, PDE6B, PDE7B, PDE9A, PDIA5, PDK3, PDLIM3, PDLIM5, PDZD2, PDZRN4, PEAK1, PEDS1, PEG10, PER3, PEX3, PFKFB4, PGAP1, PGBD5, PGCKA1, PGK1, PGM5, PHACTR2, PHC2, PHF21B, PHF8, PHIP, PHTF2, PHYHD1, PIGU, PINX1, PKHD1, PKIA, PKM, PLBD2, PLCL1, PLCL2, PLD3, PLD5, PLEKHA4, PLEKHA6, PLPP3, PLS3, PLXNA1, PLXNA2, PNN, POFUT2, POPDC1, POPDC3, POR, POSTN, PPARGC1A, PPARGC1B, PPFIA4, PPFIBP1, PPM1F, PPM1H, PPM1L, PPP1CA, PPP1R12B, PPP1R13B, PPP1R14B, PPP1R21, PPP3CA, PPP4R4, PRAG1, PRDM2, PRDX6, PREP, PREX2, PRICKLE1, PRICKLE2, PRKAA2, PRKCI, PRKD1, PRKG1, PRKX, PRLR, PROX1, PRPSAP1, PRR16, PRRC2B, PRRT2, PRRX1, PRUNE2, PSEN2, PSIP1, PSME1, PTGFR, PTK7, PTMS, PTPN14, PTPRD, PTPRF, PTPRG, PTPRS, PUDP, PURB, PURG, PVR, PXDNL, PXK, PXN, QKI, QTMAN, RAB30, RAB3IP, RAB9A, RABGAP1L, RAD51B, RALGPS1, RALGPS2, RANBP17, RAPGEF4, RAPGEF6, RASA2, RASAL2, RASGEF1C, RASSF3, RASSF4, RASSF8, RBFOX2, RBL1, RBM24, RBMS1, RBMS2, RBMS3, RBP2, RBPJ, RBPMS, RCL1, RELL1, RETREG1, RFLNA, RFTN2, RGMA, RGMB, RGR, RGS17, RHOBTB3, RHOJ, RIF1, RINL, RIOX2, RIPOR2, RMND5B, RNF114, RNF144A, RNF24, RNLS, RORA, RPS10, RPS15, RPS6KA2, RPS6KA6, RPS6KB1, RRAS2, RRBP1, RREB1, RSPO3, RTKN, RTN3, RUBCNL, RUNX1T1, RUSC2, RXRG, RYR1, RYR2, RYR3, SACS, SAMD11, SAMD4A, SAMD5, SANBR, SASH1, SAT1, SBF2, SCAI, SCD5, SCN3B, SCRIB, SDC2, SDK1, SDK2, SEC31B, SELENOW, SEMA3C, SEMA3D, SEMA6A, SEMA6B, SENP2, SENP7, SEPTIN4, SEPTIN6, SEPTIN7, SEPTIN9, SERINC2, SERPINB9, SERPINE2, SERPINF1, SESN1, SESN3, SETD3, SETD7, SFMBT2, SFRP4, SFTPD, SGCA, SGCB, SGCD, SGCG, SH3KBP1, SH3RF1, SHD, SHF, SHISA6, SHISA9, SHOC1, SHTN1, SIK2, SIPA1L2, SIRT2, SIX1, SIX4, SKAP2, SKP2, SLC10A7, SLC12A6, SLC16A7, SLC17A5, SLC1A3, SLC22A17, SLC24A2, SLC24A3, SLC25A21, SLC25A27, SLC29A1, SLC2A13, SLC38A6, SLC3A1, SLC3A2, SLC41A2, SLC4A4, SLC4A7, SLC60A2, SLC75A1, SLC7A11, SLC8A3, SLC9A6, SLF2, SLIT2, SMAD1, SMARCA1, SMARCA2, SMC4, SMC6, SMOC1, SMOC2, SMYD1, SNAP25, SNCA, SNTB1, SNTB2, SORCS1, SOX13, SOX6, SOX8, SPAG16, SPARCL1, SPART, SPATA12, SPATA9, SPATS2L, SPG21, SPINK5, SPMIP2, SPON1, SPOPL, SPPL2B, SPRY4, SPTBN1, SQLE, SQSTM1, SRL, SSBP2, SSBP3, SSH2, SSR2, SSX2IP, ST3GAL2, ST3GAL5, ST6GAL2, ST6GALNAC5, ST7, ST8SIA5, STAC3, STARD13, STIM2, STK17B, STK26, STK32B, STK33, STMN1, STOX2, STRBP, STRN3, STS, STX16, STXBP5, SULF1, SULF2, SUMF1, SUN2, SVEP1, SVIL, SWAP70, SYCP2L, SYN2, SYN3, SYNDIG1, SYNE3, SYNGAP1, SYNJ1, SYNPO2, SYT17, SYT9, SYTL3, TACC2, TAFA2, TAFA5, TAGLN3, TANC1, TANC2, TARS3, TBC1D14, TBC1D16, TBC1D32, TBC1D9, TBL1X, TCEA3, TCF12, TCF7L1, TEAD4, TECPR1, TET3, TGFB2, TGFBR2, TGIF1, THBS2, THSD4, TIAM1, TIMP2, TIMP3, TLE4, TLN2, TM2D3, TMCC1, TMCC2, TMCC3, TMED3, TMED8, TMEFF1, TMEM123, TMEM131L, TMEM132D, TMEM164, TMEM220, TMEM233, TMEM25, TMEM38A, TMEM44, TMEM45A, TMEM51, TMEM62, TMEM67, TMPRSS11A, TMPRSS11D, TMSB10, TMSB4X, TNFSF13B, TNIK, TNNT2, TNNT3, TNRC18, TNS1, TNS3, TOP6BL, TOX, TP53INP1, TPCN1, TPD52, TPM2, TPM3, TPST2, TRAF5, TRAF6, TRAK1, TRAPPC2, TRERF1, TRIB2, TRIM2, TRIM45, TRIM55, TRIM72, TRIM8, TRIO, TRIOBP, TRIQK, TRMT5, TRPC1, TSBP1, TSC22D1, TSHR, TSPAN13, TSPAN3, TSPAN33, TSPAN5, TSPAN9, TSPYL2, TTC17, TTC3, TTC39B, TTC39C, TTL, TTLL7, TTN, TTYH2, TUBA1A, TUBB, TULP4, TUSC3, TVP23A, TWIST2, UBAC2, UBAP1L, UBAP2, UBE2E3, UBE2G2, UCKL1, UGT2B7, ULK3, ULK4, UNC13C, UNC45B, UNC5B, UPF3A, USO1, USP12, USP13, USP47, USP53, USP54, USP9Y, UTRN, UVRAG, VANGL2, VARS2, VAV2, VCL, VDAC3, VEGFA, VEPH1, VEZT, VGLL2, VGLL4, VLDLR, VPS39, VSTM4, WASF1, WDFY2, WIPF1, WNK2, WNK3, WNT5B, WRNIP1, WSCD1, WWOX, XKR6, XYLT1, YAP1, YES1, YPEL1, YWHAH, ZBTB18, ZBTB20, ZBTB46, ZBTB5, ZCCHC14, ZDHHC15, ZDHHC2, ZEB2, ZFAND6, ZFP90, ZFPM2, ZFR, ZMIZ1, ZMYND8, ZNF106, ZNF160, ZNF30, ZNF337, ZNF385D, ZNF532, ZNF540, ZNF556, ZNF565, ZNF664, ZNF69, ZNF730, ZNRF1, ZSWIM6

Column: JCSM-13-3106-s001.xlsx-Sheet1-cluster_17
Caption: and DLK1 and inhibitors of cell cycle (CDKN1C) implicating a satellite‐like cell population (Table **S2**)  Table S2. Enrichment of snSeq clusters  Click here for additional data file
Genes (1044): ABAT, ABCA10, ABCA3, ABCA6, ABCA8, ABCA9, ABLIM3, ACAP3, ACMSD, ACOT11, ACTN2, ACTN4, ACVR2A, ACVR2B, ADAM12, ADAM33, ADAMTS12, ADAMTS16, ADAMTS2, ADAMTS20, ADAMTS6, ADAMTS9, ADAMTSL3, ADARB2, ADCY1, ADD3, ADGRB3, ADGRV1, AFAP1L2, AFF2, AFF3, AGL, AGPAT5, AIG1, AJAP1, AK5, AKAP6, AKAP9, ALCAM, ALPK1, ALPK2, AMD1, ANK2, ANKRD36C, ANKS1A, ANKS1B, ANO1, ANO5, AP1B1, APBA1, APBA2, APBB1, APC, ARHGAP10, ARHGAP24, ARHGAP31, ARHGEF10L, ARHGEF28, ARHGEF4, ARHGEF40, ARL4C, ARPP21, ASPHD1, ASPN, ASXL3, ATL1, ATP13A2, ATP1A2, ATP1B3, ATP2A1, ATP2C1, ATP6V0A1, ATP8A1, ATP9A, AZIN1, B3GNT5, B4GALNT4, B4GALT1, BARD1, BASP1, BCAR3, BCL11A, BCL11B, BEAN1, BICC1, BMP1, BMP5, BMP6, BMPER, BNC2, BOC, BRINP3, BRIP1, BRSK2, BTF3, BTG1, C1orf54, CACNA1A, CACNA1B, CACNA1C, CACNA1D, CACNA2D3, CACNB3, CACNB4, CADM2, CADPS, CADPS2, CALCRL, CALD1, CALM2, CAMK2D, CAP2, CAPN6, CASZ1, CAVIN4, CCDC136, CCDC141, CCDC146, CCDC30, CCDC88A, CCN1, CCNG2, CCSER1, CD47, CD81, CDC14B, CDC42SE1, CDH11, CDH13, CDH15, CDH2, CDH20, CDH4, CDH7, CDIN1, CDKL2, CDKL5, CDON, CELF2, CELF6, CENPV, CEP128, CERS6, CFAP44, CHD7, CHN1, CHRM3, CHRNA1, CHRNG, CHST15, CKB, CLASP2, CLSTN3, CMIP, CNTFR, CNTLN, CNTN4, CNTN6, CNTNAP1, CNTNAP2, CNTNAP4, COBL, COL11A1, COL12A1, COL15A1, COL16A1, COL18A1, COL19A1, COL1A1, COL1A2, COL23A1, COL24A1, COL26A1, COL28A1, COL3A1, COL4A1, COL4A2, COL5A1, COL5A2, COL6A1, COL6A2, COL6A3, COL8A1, COLEC12, COLGALT2, CPE, CPED1, CPNE4, CPQ, CPT1C, CPXM2, CRACD, CREB3L1, CREB5, CRMP1, CRTC3, CSAD, CSMD1, CSMD2, CSMD3, CTIF, CTNNA2, CTNNA3, CTNND2, CTSC, CTTNBP2, CYFIP2, CYP1B1, CYP7B1, CYTH3, CYYR1, DAAM2, DAB2, DACH1, DCC, DCHS2, DCN, DCTN1, DDX60L, DENND2A, DENND6B, DIAPH3, DLC1, DLG2, DLGAP1, DLGAP2, DLL1, DMD, DNAJB2, DNM1, DOCK10, DOCK3, DOCK4, DOK6, DPF3, DPP10, DPY19L2, DPYD, DPYSL2, DPYSL3, DPYSL5, DRC8, DSCAM, DST, DTNA, DTWD1, DTX4, DUSP4, DYNC1I2, DZIP3, EBF1, EBF2, EBF3, ECE1, EDA, EDIL3, EDNRA, EEF1A1, EEF1B2, EEPD1, EFNA5, EGFR, EGLN1, EGR1, EIF1, EIF2B3, EIF4E3, ELAVL2, ELN, ELOVL2, EMB, EMC10, EML5, ENO4, ENOX1, EPB41L2, EPB41L3, EPHA4, EPHB1, EPHB2, EPS8, ERBB3, ERBB4, ERC2, ERG, ESR2, ESRRG, EVL, EYA4, EZH2, FAAH2, FADS1, FAM114A1, FAM117B, FAM169A, FAM184A, FAP, FASTKD1, FAT4, FAU, FBLN1, FBLN5, FBN1, FBN2, FBXO10, FBXO16, FCGRT, FGD4, FGF11, FGF13, FGF7, FGF9, FHOD3, FIBIN, FIGN, FILIP1, FKBP5, FLI1, FMN2, FMO5, FNBP1L, FNDC1, FOS, FOSB, FOXN2, FRMD4A, FRMD4B, FRMD5, FRY, FSD2, FSTL1, FTH1, FTL, FUT9, FXYD6, FZD3, GAB2, GABBR1, GABRB3, GALNT10, GALNT13, GALNT16, GALNT18, GALNT2, GALNTL6, GAS2, GCNT1, GCNT2, GDAP1, GEN1, GFOD1, GFOD2, GFRA1, GLCCI1, GLCE, GLI2, GLT1D1, GLYATL2, GMDS, GNB5, GOLGA8B, GP1BB, GPC5, GPLD1, GPM6A, GPM6B, GPRIN3, GPX8, GRAMD1B, GREB1L, GRIA2, GRIA3, GRIA4, GRID2, GRIK2, GRIN2B, GRIN2D, GRIN3A, GRIPAP1, GRK3, GRK4, GRM8, GSN, GSTA4, GSTP1, HDAC9, HDGFL3, HES4, HES6, HMCN1, HMGA2, HOXB5, HOXB6, HOXC8, HOXC9, HOXD3, HS3ST3A1, HS6ST2, HTRA1, IDH1, IDI1, IER2, IFI44, IFIT3, IGDCC3, IGF1, IGFBP4, IGFBP7, IGSF10, IGSF11, IL11RA, IL1RAP, IL3RA, IL7, INIP, INPP4B, INPP5F, INSIG1, ITGA4, ITGA6, ITGA7, ITM2A, JAKMIP3, JCAD, JPH1, JPH2, JPT1, JUN, KANK1, KAZN, KCNB1, KCNC1, KCND2, KCND3, KCNH8, KCNIP1, KCNIP4, KCNJ6, KCNK12, KCNN2, KCTD16, KCTD8, KDM3A, KHDRBS2, KIAA0408, KIAA0586, KIAA0930, KIAA1549, KIAA1755, KIAA1958, KIF1B, KIF21A, KIF3A, KIF5C, KIFAP3, KIRREL1, KLF7, KLHDC10, KLHL14, KLHL24, KLHL3, KLHL41, L3MBTL4, LAMA2, LAMA4, LAMB1, LAMC1, LDB2, LDB3, LGALS1, LHCGR, LHFPL2, LHFPL6, LIN28B, LMO7, LMTK1, LMTK3, LOXL2, LPAR1, LPAR2, LPCAT4, LRATD1, LRCH1, LRFN5, LRP1, LRP8, LRRC17, LRRC39, LRRC3B, LRRC49, LRRC7, LRRK1, LRRN1, LRRN3, LRRTM3, LRRTM4, LRTM1, LSAMP, LTBP1, LTBP3, LTBP4, LUZP2, LYPD6B, LYST, MACROD1, MACROH2A2, MAD2L2, MAGI1, MAML3, MAMSTR, MAP2, MAPK10, MAPRE3, MARCHF3, MARK1, MBP, MCF2L, MCL1, MDGA2, MED12L, MEF2C, MEGF10, MEGF9, MEIS2, MEIS3, MEOX2, MEST, MET, MFAP2, MFAP4, MFHAS1, MFSD6, MGAT3, MGAT4A, MGAT4C, MGMT, MIF, MINDY4, MLF1, MOXD1, MPP3, MPPED2, MRC2, MSH2, MSH4, MSI2, MSRA, MTA3, MTCL1, MTHFD1L, MTMR4, MTUS2, MUC20, MXRA8, MYCBP2, MYH3, MYL11, MYO16, MYO18A, MYO18B, MYO1F, MYO5A, MYO6, MYPN, MZT2B, NAALADL2, NALF1, NBEA, NCAM2, NCKAP5, NDST4, NDUFAF6, NEB, NEDD4L, NELL1, NELL2, NEO1, NES, NEXMIF, NFATC4, NFE2L3, NFIA, NFIB, NFIX, NID1, NID2, NIPSNAP1, NKAIN2, NKAIN3, NME2, NMNAT3, NNAT, NOTCH2, NPAS2, NPAS3, NPDC1, NR2F1, NR2F2, NR4A1, NR6A1, NRCAM, NREP, NRG3, NRK, NRP1, NRP2, NRXN1, NTRK2, NUP205, NXPH2, OAF, OIP5, OSBP2, OSBPL6, OSGEP, OXR1, P2RY12, P2RY14, PAAF1, PAFAH1B3, PAK1, PALM2AKAP2, PAM, PARM1, PARP8, PATJ, PAX3, PAX7, PBX3, PCDH11X, PCDH15, PCDH17, PCDH7, PCDH9, PCDHA10, PCDHB2, PCLO, PCOLCE, PDE10A, PDE1A, PDE1C, PDE3B, PDE4DIP, PDE5A, PDE7B, PDGFC, PDGFRA, PDLIM3, PDLIM5, PDS5B, PDXDC1, PDZD2, PDZRN3, PDZRN4, PEAR1, PECR, PEG10, PELI2, PEX5L, PFKFB3, PGCKA1, PGK1, PHEX, PHLDB1, PI4KA, PID1, PIEZO2, PIK3R3, PITPNM2, PITX2, PKDCC, PKIA, PKIB, PKM, PKP2, PLA2G4C, PLCB4, PLEKHA1, PLEKHA5, PLPP3, PLPPR1, PLPPR3, PLXDC2, PLXNA2, PLXNB1, PMEPA1, POLQ, POLR2J3, POSTN, PPFIBP1, PPM1E, PPM1K, PPM1L, PPP1R14C, PPP2R2B, PPP2R5B, PRAG1, PRDM16, PRDM6, PREX1, PRICKLE1, PRKCB, PRKCZ, PRKRA, PRR16, PRRX1, PRUNE2, PTCH2, PTEN, PTN, PTPRD, PTPRN2, PTPRO, PTPRT, PTPRU, PTPRZ1, RAB3C, RACK1, RAD51B, RAI14, RALGDS, RALYL, RAPGEF5, RAPGEF6, RASGEF1B, RASSF2, RASSF3, RASSF4, RBM20, RBM24, RBMS1, RBMS3, RCOR1, REC8, REEP1, RERE, RERG, RFX4, RGL1, RGS6, RGS7, RIF1, RIMS1, RIMS2, RIPOR2, RMDN2, RNF144A, RNF175, RNF220, RNF24, RNF44, RNFT2, ROBO2, ROR1, RORA, RPA3, RPL10, RPL10A, RPL11, RPL12, RPL13, RPL13A, RPL14, RPL15, RPL17, RPL18, RPL18A, RPL19, RPL21, RPL23, RPL23A, RPL24, RPL26, RPL27, RPL27A, RPL28, RPL29, RPL3, RPL30, RPL32, RPL34, RPL35, RPL35A, RPL36, RPL37, RPL37A, RPL39, RPL41, RPL6, RPL7, RPL7A, RPL8, RPL9, RPLP0, RPLP1, RPLP2, RPS10, RPS11, RPS12, RPS13, RPS14, RPS15, RPS15A, RPS16, RPS17, RPS18, RPS19, RPS2, RPS20, RPS23, RPS24, RPS25, RPS27, RPS27A, RPS28, RPS3, RPS3A, RPS4X, RPS5, RPS6, RPS6KA2, RPS7, RPS8, RPS9, RRAS2, RRBP1, RSPO3, RTN3, RTRAF, RUNX1T1, RYR1, RYR3, SACS, SAMD11, SAMD4A, SAMD5, SARM1, SAXO1, SBK1, SCN3A, SCN9A, SCUBE1, SCUBE3, SDC3, SDK2, SEC24D, SEC31A, SEL1L3, SEMA3A, SEMA3D, SEMA5A, SEMA6A, SENP7, SEPTIN6, SERF2, SERGEF, SGCG, SH2B2, SH3BGRL2, SH3KBP1, SH3RF3, SHB, SHC1, SHISA6, SHISA9, SHROOM3, SHROOM4, SHTN1, SINHCAF, SIPA1L3, SKIL, SKP2, SLAIN1, SLC14A2, SLC16A14, SLC16A9, SLC22A15, SLC22A23, SLC24A2, SLC25A6, SLC2A11, SLC2A3, SLC35F1, SLC38A1, SLC3A1, SLC4A8, SLC60A2, SLC8A3, SLC9A9, SLCO3A1, SLIT1, SLIT2, SLITRK5, SMAD5, SMAP2, SMOC2, SNAP91, SNCA, SNED1, SNRPN, SNTB2, SORBS1, SORBS2, SOX11, SOX5, SOX6, SPACA6, SPARC, SPARCL1, SPDYE2, SPIRE2, SPOCK3, SPON1, SPRED1, SPTBN2, SPTBN4, SRL, SSBP3, ST3GAL1, ST3GAL4, ST6GAL1, ST6GAL2, ST6GALNAC5, ST7, STAC3, STAG3, STAT6, STK26, STK3, STK32B, STK39, STMN1, STMN3, STOX2, STRBP, STXBP5L, STXBP6, SULF1, SULT4A1, SUMF1, SUSD4, SVEP1, SVIL, SYN3, SYNC, SYNDIG1, SYNPO, SYT1, SYT14, SYT2, SYTL3, TACC2, TAFA2, TAFA5, TANC1, TANC2, TBC1D30, TBX3, TCF20, TCF25, TCF7L2, TEAD4, TENM2, TENM4, TES, TFRC, TGFBR3, THBS1, THSD4, THSD7A, THSD7B, TIMP1, TM6SF1, TMEFF1, TMEFF2, TMEM108, TMEM132B, TMEM132C, TMEM132D, TMEM163, TMSB10, TNIK, TNNT2, TNS1, TNS2, TOX, TOX3, TPD52, TPT1, TRABD2B, TRAF3IP2, TRIM2, TRIM55, TRIM62, TRPS1, TSHZ2, TSHZ3, TSPAN5, TTC39B, TTLL7, TUBA1A, TUBB2A, TUSC3, TXNIP, UACA, UBA52, UBASH3B, UNC5D, UNC79, VEGFA, VEZT, VIPR2, VLDLR, VPS37B, VSIG10L2, WDR17, WDSUB1, WNK3, WNT5A, XKR4, XPR1, YPEL1, ZBTB16, ZBTB20, ZC3H8, ZC4H2, ZEB1, ZEB2, ZNF124, ZNF248, ZNF33B, ZNF382, ZNF385B, ZNF385D, ZNF536, ZNF608, ZNF675, ZNF704, ZNF711, ZNF714, ZNF736, ZNF821, ZNF892, ZSWIM5
